Gene lists read by software from the paper's tables and supplementary files (Rummagene). Names were converted to human gene symbols, whatever the organism studied; row order is not kept.

Genes (45): AFF3 BACH2 BAD C1QTNF6 CCR5 CCR7 CD226 CD69 CENPW CLEC16A COBL CTLA4 CTSH CYP27B1 DEXI DGKA DLK1 EFR3B ERBB3 FUT2 GLIS3 IFIH1 IKZF4 IL10 IL2 IL27 IL2RA IL7R INS ITGB7 NAA25 NRP1 ORMDL3 PRKCQ PTPN2 PTPN22 RAD51B RASGRP1 RNLS SH2B3 SIRPG TAGAP TNFAIP3 TYK2 UBASH3A
Column: 40168_2018_417_MOESM4_ESM.xlsx-Sheet1-Unnamed_2
Caption: T1D-associated SNPs used in calculating the risk scores are listed in Additional file **4**  T1D-associated SNPs used for risk score calculation. Related to Fig. 7. (XLSX 49 kb)

Paper: PMC5816355
